Paper: PMC4051123
Source: Rummagene, which extracts columns of genes from supplementary tables. Genes are given as human symbols even where the study used another organism, and not in the table's order.

Column: 1471-2164-15-240-S12.DOCX-0-Gene
Caption: genes related to phosphorylation and protein modification process, and cell growth [69-76] (Additional file **12**)  Additional file 12Gene description and references for genes related to phosphorylation or protein modification process in Hanwoo. Gene description and references of some of the genes related to phosphorylation or protein modification process from GO analysis results of genes that overlapped with Hanwoo breed-specific CNV. These genes were identified in both this study and previous studies  Click here for file
Genes (10): FER GAB1 MAP4K3 MAPK10 NDUFA10 NTRK3 PTPRC PTPRT RPS6KA2 WNK1

Column: 1471-2164-15-240-S8.DOCX-0-Gene
Caption: 14 genes were reported to be related to representative economic traits of each breed [63-6**8**]  Additional file 8Gene description and reference of the top seven cattle CNVs using F ST , which may impact the differences between Hanwoo and Holstein. Gene description and references of the top seven cattle CNVs using FST with their nearby gene identified from this study and previous studies  Click here for file
Genes (7): CCDC141 DST GALK2 HDAC4 MATN3 TSHR TTN

Column: 1471-2164-15-240-S11.DOCX-0-Gene_Symbol
Caption: After filtering, 767 Hanwoo-specific CNVs and 187 Holstein-specific CNVs were identified (Additional files 10, **11**)  Additional file 11Genes that overlapped with Holstein breed-specific CNVs  Click here for file
Genes (24): ADCYAP1R1 ADGRB3 AP3B1 CDAN1 CELF4 CNTN1 CRY1 CUX2 EFNA5 ELAPOR2 GALM HCN3 MATN3 NELL2 PDE10A PKLR PNKD PSD3 SLC30A7 SLC35F3 SUGT1 SYNPO2 ZMYND8 ZNF804B

Column: 1471-2164-15-240-S14.DOCX-0-Gene
Caption: DYNC2H1, GRM7, KLHL1, LMX1A, MYO7A, NTRK3, PCDH15, SOD1, and USH2A. Cluster 3, which contained **14**  Additional file 14Gene description and references for genes related to dairy production in Holstein. Gene description and references of some of the genes related to dairy production. These genes overlapped with Hanwoo breed-specific CNV and were identified in this study and previous studies  Click here for file
Genes (9): ADCYAP1R1 AP3B1 CRY1 EFNA5 GALM MATN3 NELL2 PDE10A PKLR

Column: 1471-2164-15-240-S4.DOCX-0-Gene_Symbol
Caption: overlap with genes and then assigned deletion scores to each gene. Out of the 23,**4**  Additional file 4Deletion score top 1% (p-value < 0.01) genes. After calculation of deletion score for all genes, we selected the top genes using empirical p-values. These genes were regarded as the representative genes related to cattle domestication  Click here for file
Genes (23): ADAMTS17 ASIC2 DCDC2 DNAH5 EFNA5 EPHA6 FAT3 GALNTL6 GRM7 GUCY1A2 KIF16B KLHL1 MDGA2 MIPOL1 NCAM2 PCDH15 PIK3C2G PRKG1 RASGRF2 SLIT3 TTC7B UNC13C VWA8

Column: 1471-2164-15-240-S5.DOCX-0-Gene
Caption: scores to each gene. Out of the 23,431 cattle Ensemble reference genes, 1,228 genes (**5**)  Additional file 5Deletion score top 1% (p-value < 0.01) genes identified in this study and in previous studies  Click here for file
Genes (12): DCDC2 DNAH5 EFNA5 FAT3 GRM7 KLHL1 MDGA2 NCAM2 PCDH15 PRKG1 SLIT3 UNC13C

Column: 1471-2164-15-240-S10.DOCX-0-Gene_Symbol
Caption: breeds. After filtering, 767 Hanwoo-specific CNVs and 187 Holstein-specific CNVs were identified (Additional files **10**)  Additional file 10Genes that overlapped with Hanwoo breed-specific CNVs  Click here for file
Genes (126): ABTB3 ADAM18 ADAP2 ADK ARHGAP10 ARID2 AXDND1 BST1 BTBD10 C1RL CADPS2 CCDC38 CCNB1IP1 CDH23 CHD9 CHSY3 CLMP CLYBL CNTN6 COL28A1 CPNE8 CPQ DAPK1 DDX10 DENND1B DMBT1 DNAH9 DNAJC5B DPY19L2 DRC8 DSG1 DYNC2H1 EEIG2 EHBP1 ELOVL5 EPB41L2 EPHA5 ERAP2 EXOC4 FANCC FARSB FAT3 FBXW2 FER FRMD3 FRMD4A GAB1 GABBR2 GLIPR1L1 GORASP2 GRHL2 GRM7 GYS2 HEG1 HHIPL2 HNRNPA1 ITGAV ITPRID2 KCNK2 KIF16B KLHL1 KRT85 LAMB3 LMX1A LRRK2 MAP4K3 MAPK10 MCOLN2 MED12L MKLN1 MX1 MYO7A NDUFA10 NTRK3 OXNAD1 P2RY14 PALLD PBX4 PCDH15 PLA2G2F PLCB1 PLXDC2 PPHLN1 PPP1R1C PPP4R1 PSD3 PTPRC PTPRT RAPGEF4 RHBDD1 RIN3 RNF169 RPS6KA2 RYR3 SCAPER SH3BGRL2 SLC16A7 SLC35F3 SLC4A4 SLC9A8 SLCO6A1 SMYD3 SOD1 SORCS1 STXBP5L SUGCT SV2B SYT16 TLN2 TMEM117 TMEM132C TMEM43 TPST1 TRPM7 TTF2 TXNRD1 USH2A UTRN VOPP1 VWA3A WDR72 WNK1 YWHAG ZNF551 ZNF782 ZNF827

Column: 1471-2164-15-240-S25.DOCX-0-Gene_Symbol
Caption: and performed PCR to confirm the 19 CNVs within these genes. Originally, there were **25**  Additional file 25Information of the primer pairs used for zygosity validation  Click here for file
Genes (7): EFNA5 KLHL1 MDGA2 NCAM2 PRKG1 SLIT3 TTN

Column: 1471-2164-15-240-S7.DOCX-0-Gene_Symbol
Caption: with FDR multiple test corrected empirical p-values (less than 0.01) of FST (Additional file **7**)  Additional file 7Top cattle CNV (p-value after FDR correction < 0.01) using F ST  Click here for file
Genes (14): CCDC141 CYRIB DST FAM178B GALK2 GRM7 HDAC4 KRT85 MATN3 MMS22L SNAP23 TSHR TTN UNC13C

Column: 1471-2164-15-240-S13.DOCX-0-Gene
Caption: Hanwoo-specific CNVs, 177 of 767 CNVs were related to 173 Ensemble genes, of which **13**  Additional file 13Gene description and references for genes related to cell adhesion and maintenance in Hanwoo. Gene description and references of some of the genes related to cell adhesion and maintenance from GO analysis results of genes that overlapped with Hanwoo-specific CNV. These genes were identified in this study and previous studies  Click here for file
Genes (9): CDH23 COL28A1 DSG1 FAT3 FER ITGAV LAMB3 PCDH15 TLN2
